Paper: PMC11457844
Source: Rummagene, which extracts columns of genes from supplementary tables. Genes are given as human symbols even where the study used another organism, and not in the table's order.

Column: jciinsight-9-183674-s068.xlsx-TableS1-Target
Genes (72): ADAM9, ALCAM, AXL, CA6, CA9, CD22, CD274, CD276, CD38, CD46, CD70, CD83, CDH6, CEACAM5, CLDN18, CLDN6, CXCR4, DLL3, EFNA4, EGFR, ENPP3, EPCAM, EPHA2, EPHA5, ERBB2, ERBB3, F3, FAP, FGFR3, FN1, FOLH1, FOLR1, GPA33, GPC3, GPNMB, GRPR, GUCY2C, HAVCR1, HLA-G, ICAM1, IGF1R, ISG20, ITGB6, KIT, LRRC15, LY75, MAGEA3, MET, MSLN, MUC1, MUC16, NCAM1, NECTIN4, PROM1, PSCA, PTK7, ROBO1, ROR1, ROR2, SLC34A2, SLC39A6, SLC44A4, SSTR2, STEAP1, TACSTD2, TFRC, TNC, TNFRSF8, TNFRSF9, TPBG, TYRP1, VTCN1

Column: jciinsight-9-183674-s068.xlsx-TableS4-Target; jciinsight-9-183674-s069.xlsx-Fig1B-Unnamed_0; jciinsight-9-183674-s069.xlsx-Fig2-Unnamed_0; jciinsight-9-183674-s069.xlsx-Fig4C-gene; jciinsight-9-183674-s069.xlsx-FigS1A-gene; and 1 more
Genes (78): ADAM9, ALCAM, AXL, CA6, CA9, CD22, CD274, CD276, CD38, CD46, CD70, CD83, CDH6, CEACAM5, CEACAM6, CLDN18, CLDN6, CXCR4, DLL3, EFNA4, EGFR, ENPP3, EPCAM, EPHA2, EPHA5, ERBB2, ERBB3, F3, FAP, FGFR3, FLT1, FN1, FOLH1, FOLR1, GPA33, GPC3, GPNMB, GRPR, GUCY2C, HAVCR1, HLA-G, ICAM1, IGF1R, ISG20, ITGB6, KIT, LRRC15, LY75, MAGEA3, MET, MSLN, MUC1, MUC16, NCAM1, NCR2, NECTIN4, PMEL, PROM1, PSCA, PTK7, ROBO1, ROR1, ROR2, SLC34A2, SLC39A6, SLC44A4, SSTR2, STEAP1, TACSTD2, TFRC, TM4SF1, TNC, TNFRSF10B, TNFRSF8, TNFRSF9, TPBG, TYRP1, VTCN1

Column: jciinsight-9-183674-s069.xlsx-Fig3-gene; jciinsight-9-183674-s069.xlsx-FigS6-gene
Genes (6): CA9, CEACAM5, CEACAM6, FOLR1, NECTIN4, TACSTD2

Column: jciinsight-9-183674-s069.xlsx-Fig5A-Unnamed_0
Genes (83): ADAM9, ALCAM, AXL, CA6, CA9, CD22, CD274, CD276, CD38, CD46, CD70, CD83, CDH6, CEACAM5, CEACAM6, CLDN18, CLDN6, CXCR4, DLL3, DPEP3, EFNA4, EGFR, ENPP3, EPCAM, EPHA2, EPHA5, ERBB2, ERBB3, F3, FAP, FGFR2, FGFR3, FLT1, FN1, FOLH1, FOLR1, GPA33, GPC3, GPNMB, GRPR, GUCY2C, HAVCR1, HLA-G, ICAM1, IGF1R, ISG20, ITGB6, KIT, LRRC15, LY75, LYPD3, MAGEA3, MET, MSLN, MUC1, MUC16, MUC17, NCAM1, NCR2, NECTIN4, PMEL, PROM1, PSCA, PTK7, ROBO1, ROR1, ROR2, SLC34A2, SLC39A6, SLC44A4, SLITRK6, SSTR2, STEAP1, TACSTD2, TFRC, TM4SF1, TNC, TNFRSF10B, TNFRSF8, TNFRSF9, TPBG, TYRP1, VTCN1

Column: jciinsight-9-183674-s069.xlsx-Fig5C-gene
Genes (8): ERBB2, F3, GPNMB, GUCY2C, LRRC15, MET, NECTIN4, SLC39A6

Column: jciinsight-9-183674-s069.xlsx-FigS4-Left
Genes (73): ADAM9, ALCAM, AXL, CA6, CA9, CD22, CD274, CD276, CD38, CD46, CD70, CD83, CDH6, CEACAM5, CEACAM6, CLDN18, CLDN6, CXCR4, DLL3, EFNA4, EGFR, ENPP3, EPCAM, EPHA2, EPHA5, ERBB2, ERBB3, F3, FAP, FGFR3, FLT1, FN1, FOLH1, FOLR1, GPA33, GPC3, GPNMB, GUCY2C, HAVCR1, ICAM1, IGF1R, ISG20, ITGB6, KIT, LRRC15, LY75, MAGEA3, MET, MSLN, MUC1, MUC16, NCAM1, NECTIN4, PMEL, PROM1, PSCA, PTK7, ROBO1, ROR1, ROR2, SLC34A2, SLC39A6, SLC44A4, SSTR2, STEAP1, TACSTD2, TFRC, TM4SF1, TNC, TNFRSF10B, TPBG, TYRP1, VTCN1

Column: jciinsight-9-183674-s069.xlsx-FigS4-Middle
Genes (63): ADAM9, ALCAM, AXL, CA9, CD22, CD274, CD276, CD38, CD46, CD70, CDH6, CEACAM5, CEACAM6, CLDN18, CLDN6, CXCR4, DLL3, EGFR, ENPP3, EPCAM, EPHA2, EPHA5, ERBB2, F3, FAP, FN1, FOLH1, FOLR1, GPA33, GPC3, GPNMB, HAVCR1, ICAM1, IGF1R, ISG20, ITGB6, KIT, LRRC15, LY75, MET, MSLN, MUC1, MUC16, NCAM1, NCR2, NECTIN4, PMEL, PROM1, PSCA, PTK7, ROBO1, ROR1, ROR2, SLC34A2, SLC39A6, TACSTD2, TFRC, TNC, TNFRSF10B, TNFRSF8, TPBG, TYRP1, VTCN1

Column: jciinsight-9-183674-s069.xlsx-FigS4-Right
Genes (65): ADAM9, ALCAM, AXL, CA6, CA9, CD22, CD274, CD276, CD38, CD46, CD70, CDH6, CEACAM5, CEACAM6, CLDN18, CXCR4, DLL3, EFNA4, EGFR, ENPP3, EPCAM, EPHA2, EPHA5, ERBB2, ERBB3, F3, FAP, FGFR3, FLT1, FN1, FOLH1, FOLR1, GPA33, GPC3, GPNMB, GUCY2C, ICAM1, IGF1R, ISG20, ITGB6, KIT, LRRC15, LY75, MET, MSLN, MUC1, MUC16, NCAM1, NECTIN4, PROM1, PSCA, PTK7, ROBO1, ROR1, ROR2, SLC34A2, SLC39A6, SLC44A4, STEAP1, TACSTD2, TFRC, TNC, TNFRSF10B, TPBG, VTCN1

Column: jciinsight-9-183674-s069.xlsx-FigS5-gene; jciinsight-9-183674-s069.xlsx-FigS9-gene
Genes (7): EPCAM, ERBB2, ERBB3, FOLH1, PMEL, SLC44A4, TYRP1
